Paper: PMC3796060
Gene lists read by software from the paper's tables and supplementary files (Rummagene). Names were converted to human gene symbols, whatever the organism studied; row order is not kept.

Column: v1.xml-Table_1-Unnamed_0; v1.xml-Table_2-Gene_Symbol; v1.xml-Table_3-Gene_Symbol
Genes (6): ITGAM, TNF, ITGAX, ADGRE1, IL6, CCL2
